Paper: PMC5350171
Source: Rummagene, which extracts columns of genes from supplementary tables. Genes are given as human symbols even where the study used another organism, and not in the table's order.

Column: PHY2-5-e13158.nxml--Unnamed_0
Genes (6): GFAP, SLC1A2, UCHL1, DBH, TH, GRIN1
